Paper: PMC9886283 (part 31 of 238)
Gene lists read by software from the paper's tables and supplementary files (Rummagene). Names were converted to human gene symbols, whatever the organism studied; row order is not kept.

Column: Table1.XLSX-target_module_up_symbol-Unnamed_206
Caption: Click here for additional data file
Genes (2486): AAAS AAK1 ABCA5 ABCA7 ABCB1 ABCB6 ABCB7 ABCC5 ABCC6 ABCE1 ABCG1 ABCG4 ABHD18 ABHD4 ABHD6 ABI3BP ABL1 ACAA1 ACACA ACADM ACBD4 ACIN1 ACKR4 ACLY ACOT9 ACOX2 ACOX3 ACP1 ACSBG1 ACSF2 ACTC1 ACTMAP ACTN3 ACTR10 ACTR6 ACVRL1 ADAM11 ADAMTS5 ADAMTS6 ADAMTSL2 ADAMTSL4 ADAP2 ADAT1 ADCK2 ADCY2 ADCY3 ADD1 ADGRA3 ADGRB2 ADGRE5 ADH1A ADIPOR1 ADO ADORA3 ADRA2C AEBP1 AFF1 AFG2B AFG3L2 AGBL2 AGGF1 AGL AGPS AGR2 AHCY AIF1 AIM2 AIMP2 AIRIM AJAP1 AK1 AKAP10 AKAP5 AKAP7 AKAP8 AKR1B1 AKR7A2 AKR7A3 ALAS1 ALDH4A1 ALDH5A1 ALDH9A1 ALMS1 ALOXE3 AMD1 AMDHD2 AMPD2 AMT ANAPC2 ANAPC5 ANGPTL2 ANGPTL4 ANKEF1 ANKFY1 ANKMY1 ANKRD26 ANKRD28 ANKRD6 ANP32B ANP32E ANXA4 ANXA5 ANXA6 ANXA9 AOC2 AP1M2 AP3D1 AP4E1 AP5Z1 APBA3 APBB2 APBB3 APC2 APH1A APH1B APOBR APOE APOL1 APOL3 APPBP2 ARAP1 ARAP3 AREG ARF4 ARF5 ARF6 ARFGAP1 ARFGAP3 ARFGEF2 ARHGAP10 ARHGAP12 ARHGAP17 ARHGAP25 ARHGAP33 ARHGEF10 ARHGEF17 ARHGEF2 ARID1A ARK2N ARL15 ARL2BP ARL4C ARL8B ARMC7 ARMC8 ARMC9 ARMCX2 ARMCX3 ARMCX4 ARMCX6 ARPC1B ARPC3 ARPC5L ARRB2 ARSD ASAP2 ASB13 ASPM ATF2 ATF3 ATF4 ATF7IP ATG13 ATG2A ATP10A ATP13A3 ATP1A2 ATP1B2 ATP2A3 ATP2B1 ATP2C2 ATP5F1D ATP5F1E ATP5IF1 ATP5MC3 ATP5MJ ATP5PB ATP5PF ATP6AP1 ATP6V0A1 ATP6V0B ATP6V0E1 ATP6V1F ATP8A1 ATP8B2 ATR ATRAID ATRNL1 ATXN2 ATXN2L AURKA AURKAIP1 AVPR1A AXIN1 B4GAT1 BACE2 BAG2 BAG4 BAK1 BANF1 BATF3 BAZ1A BBS9 BCAP31 BCAT2 BCL2 BCL2L13 BCL7B BCLAF1 BCS1L BEGAIN BET1L BEX4 BHLHE40 BICRA BIRC2 BIRC5 BLCAP BLK BLNK BLZF1 BMERB1 BMP1 BMP4 BMP7 BNC1 BNIP3L BPGM BPTF BRD2 BRD3 BRD4 BSDC1 BSN BST2 BTAF1 BTBD1 BTG3 BTN3A2 BUB1 BUB1B BUB3 BUD23 BUD31 C10orf88 C11orf21 C11orf58 C12orf43 C1GALT1C1 C1QB C1QL1 C1R C1orf115 C1orf174 C1orf21 C1orf35 C2CD2 C2CD3 C2orf42 C2orf68 C2orf72 C3 C5 C5orf15 CABP1 CACNA1I CACNG2 CADM1 CADM4 CALB2 CALCRL CALHM2 CALM3 CALML4 CAMKMT CAMLG CAMTA2 CAP1 CAPN11 CAPRIN1 CARD10 CARHSP1 CARTPT CASC3 CASK CASP10 CASP2 CASQ1 CASQ2 CAT CBFA2T2 CBFA2T3 CBLC CBLL1 CBY1 CCDC134 CCDC177 CCDC57 CCDC59 CCDC69 CCDC81 CCDC92 CCL11 CCL2 CCNA2 CCNB2 CCND1 CCNE2 CCNF CCNG1 CCNJ CCNL2 CCRL2 CCT4 CCT7 CCT8 CD151 CD160 CD2 CD209 CD27 CD4 CD40 CD44 CD63 CD72 CD74 CD79A CD81 CDADC1 CDC123 CDC16 CDC27 CDC50A CDC6 CDCA4 CDH10 CDH18 CDH22 CDH8 CDHR1 CDIP1 CDK1 CDK14 CDK19 CDK2 CDK4 CDK5R1 CDK5RAP3 CDK6 CDKL2 CDKL3 CDKN1A CEBPZ CENPE CENPM CEP104 CEP135 CEP170 CEP55 CERK CERS2 CES1 CES2 CETN3 CFAP46 CFAP69 CFDP1 CFP CGRRF1 CHAF1B CHEK2 CHKB CHML CHMP7 CHPF CHPT1 CHRDL1 CHST1 CHST15 CHSY1 CIAO3 CIDEA CIDEC CIITA CINP CLASRP CLCN6 CLEC10A CLEC1A CLINT1 CLIP3 CLN8 CLNS1A CLPB CLPP CLPX CLSTN1 CLTCL1 CLU CLUH CLUL1 CMC2 CMKLR1 CMPK1 CMTM6 CMTR1 CNDP2 CNGA1 CNN1 CNNM2 CNOT8 CNOT9 CNR1 COA1 COG4 COL15A1 COL18A1 COL5A3 COL7A1 COL9A2 COMP COPB1 COPB2 COPS6 COPS8 COPZ2 COQ6 COQ9 CORO1B CORT COX11 COX15 COX16 COX4I1 COX7A2 CPE CPEB1 CPLX2 CPNE3 CPQ CPSF6 CPSF7 CPVL CRAT CRCT1 CREB3L1 CREBL2 CREBZF CREG1 CRELD2 CRHBP CRHR1 CRIP2 CRLF3 CRTAP CRYAB CRYBG3 CRYZ CRYZL1 CSE1L CSNK1D CSNK1G2 CSPG4 CSRNP2 CSRNP3 CST3 CSTA CSTPP1 CTBP1 CTC1 CTDSP1 CTIF CTNNA1 CTNNBIP1 CTNS CTPS1 CTR9 CTSK CTSV CUBN CUL3 CUL7 CWH43 CXCL1 CXCL10 CXCL5 CXCR4 CXXC4 CYB561 CYP19A1 CYP1B1 CYP26B1 CYP2D6 CYP2J2 CYP3A5 CYP46A1 CYP51A1 CYTH1 CYTH2 DAB2 DAGLA DAP DAPK2 DAPP1 DARS1 DBF4 DCLK2 DCP1A DCPS DCTD DCTN3 DCX DCXR DDB1 DDHD2 DDIT3 DDR1 DDT DDX39A DDX3X DDX47 DDX54 DDX56 DDX60 DECR1 DEFB1 DENND4A DENND4B DENND6B DENR DEPDC5 DEPP1 DESI1 DFFB DGCR2 DGCR8 DGKI DGKQ DHCR7 DHDDS DHRS3 DHX32 DHX38 DHX8 DIAPH1 DIMT1 DIPK2B DKC1 DKK3 DLD DLEC1 DLG2 DLGAP4 DLGAP5 DMAC2L DMTF1 DNAI4 DNAI7 DNAJA1 DNAJA2 DNAJB1 DNAJB12 DNAJB2 DNAJB4 DNAJC1 DNAJC17 DNAJC3 DNAJC8 DNAJC9 DNMT1 DNMT3A DOC2A DOCK4 DOK3 DOLK DPH2 DRC11 DRC9 DRICH1 DSCC1 DSE DSG1 DSG3 DTX3 DTX4 DUSP11 DUSP22 DUSP8 DYNLL1 DYRK3 ECHDC1 ECHS1 ECI2 ECPAS EDF1 EDN3 EDRF1 EED EEF1D EEF2 EFNA1 EFR3B EGF EGFL6 EGLN3 EGR1 EHF EIF2B1 EIF2B5 EIF3D EIF3F EIF4A1 EIF4A3 EIF4E EIF4EBP1 EIF4G2 EIF5A2 EIF6 ELAC2 ELL2 ELMO1 ELOB ELSPBP1 EMC3 EMC8 EML1 EMP1 EMSY EN1 ENPEP ENTPD1 ENTPD4 ENTREP1 ENTREP2 ENTREP3 EPAS1 EPB41L2 EPB41L4A EPB41L5 EPHB6 EPN2 EPN3 EPOR EPRS1 EPS8 ERAL1 ERAP2 ERBB4 ERC1 ERCC6L ERG28 ERLIN2 ERMAP ERN1 ERP29 ERP44 ESM1 ESR2 ESRRA ESRRG ETV3 ETV4 EVL EWSR1 EXOC1 EXOSC10 EXOSC5 EXOSC8 EXOSC9 EYA4 F2RL1 F8 FADS2 FAM110B FAM110D FAM117A FAM193A FAM20B FAM216A FAM3C FAM50A FAM53C FANCI FAS FASN FASTKD5 FBLN1 FBXL15 FBXL4 FBXL6 FBXO11 FBXO41 FBXO46 FBXO7 FBXW2 FCER1G FEZF2 FGF1 FGF14 FGFR2 FHIT FHOD1 FHOD3 FIBP FIG4 FKBP11 FKBP14 FKBP15 FKBP3 FKRP FLNB FLOT2 FMO3 FMO4 FMO5 FNBP4 FNDC3B FOLR3 FOS FOSB FOXA2 FOXD2 FOXE1 FOXI1 FOXJ2 FOXO4 FPGT FPR1 FRAT1 FRAT2 FRMPD1 FRS2 FRS3 FRY FRZB FSD1 FUS FYN FZD6 FZD7 G3BP1 GAA GAB2 GABBR1 GABPB1 GABRA2 GABRA4 GABRB1 GABRD GABRG3 GADD45GIP1 GALK1 GALNT1 GALNT14 GALNT2 GAN GAR1 GARRE1 GAS2L1 GAS6 GATA3 GBE1 GBF1 GBP2 GCA GCDH GCK GCLM GCNT1 GDAP2 GDF10 GDI1 GEM GEMIN2 GEMIN4 GET1 GFAP GFOD1 GFRA2 GFUS GGT1 GID4 GINS1 GJA5 GJC1 GLB1 GLI2 GLMN GLOD4 GLRX GLRX2 GLRX3 GLRX5 GLS GLT8D2 GLTP GLYR1 GMDS GMEB1 GMIP GMPS GNA15 GNG12 GNG5 GNL2 GNPDA1 GOLGA3 GOLGA8H GOLGB1 GP5 GPATCH1 GPATCH2L GPBP1L1 GPC1 GPER1 GPI GPLD1 GPN3 GPR153 GPR3 GPR37L1 GPR4 GPR63 GPX1 GPX4 GRAMD1B GRAP2 GRB10 GREM1 GRIA4 GRIK1 GRM1 GRM3 GRM5 GRPEL1 GRSF1 GSDMB GSPT1 GSPT2 GSR GSTM4 GTF2B GTF2E2 GTF2F1 GTF2H5 GTF3A GTPBP2 GTPBP8 GUCY1A1 GUCY1B1 H1-10 H1-2 H2AC18 H2AJ H2AZ1 H2AZ2 H2BC21 HADH HADHA HAX1 HBB HBP1 HCCS HCFC1R1 HCK HCLS1 HDAC1 HDDC2 HDHD3 HECA HECTD3 HECTD4 HEMK1 HERC2 HERC5 HERC6 HERPUD1 HES2 HFE HGD HGS HGSNAT HIC1 HIRIP3 HK1 HLA-DMA HLA-DRA HLTF HLX HMGA1 HMGA2 HMGN1 HMGN3 HMOX1 HNRNPA2B1 HNRNPAB HNRNPC HNRNPF HNRNPH3 HNRNPK HNRNPR HOOK2 HOXA3 HOXB5 HOXB6 HOXC6 HPCA HPCAL4 HPF1 HPN HPR HPRT1 HPS5 HPSE HPSE2 HRH3 HS3ST2 HSD17B10 HSD17B14 HSD17B6 HSD17B7 HSPA14 HSPA6 HSPB3 HSPB6 HSPB7 HSPBP1 HTR1E HTT HYAL1 HYAL4 IARS2 IBTK ICAM1 ICAM3 ICAM4 ICE2 ICMT ID2 ID4 IDUA IFIH1 IFIT2 IFNGR1 IFT140 IFT25 IFT46 IFT52 IFT70A IFT74 IGF1R IGF2R IGFBP6 IGHMBP2 IKBKB IKBKE IKZF1 IL10 IL10RA IL17RB IL18RAP IL1B IL1R1 IL21R IL22RA1 IL2RB IL36R IL36RN IL4R IMP3 IMPDH2 INA ING4 INPP4A INPP4B INPP5D INPP5E INPP5J INPP5K INTS13 INTS3 INTS5 IQGAP2 IQSEC3 IRF1 IRF2BP1 IRF3 IRF7 IRF9 IRS2 IRX5 ISG20 ISG20L2 ITCH ITGA3 ITGA7 ITGA8 ITGAM ITGB3 ITM2B ITM2C ITPKC JADE2 JAM3 JCAD JHY JMJD6 JOSD1 JPH2 JPT1 JUP KALRN KANK1 KANK2 KANSL2 KATNA1 KATNB1 KCMF1 KCNAB1 KCNC1 KCND1 KCNH6 KCNIP2 KCNJ10 KCNJ15 KCNJ2 KCNJ4 KCNJ6 KCNJ8 KCNJ9 KCNK5 KCNMA1 KCNMB1 KCNMB2 KCNN3 KCTD13 KCTD15 KCTD5 KDELR2 KDELR3 KDM2A KDM5A KDM5B KDM5C KDM6B KDSR KHDC4 KHDRBS1 KIAA0319 KIAA0319L KIAA1549L KIF14 KIF17 KIF20A KIF5A KIF5C KIT KLF10 KLF11 KLF3 KLHL18 KLHL20 KLHL21 KLHL25 KLHL26 KLHL4 KLHL9 KLK11 KMO KNL1 KPNA5 KPTN KRR1 KRT10 KRT32 KRT6A KRT76 KYNU L3MBTL1 LAGE3 LAIR1 LAMA3 LAMB1 LAMC1 LAMC2 LAMP5 LARGE1 LARP4 LARP7 LAT2 LATS1 LBH LBP LBR LCAT LCMT2 LCOR LEPROT LETM1 LFNG LGALS2 LGALS8 LGR4 LHX2 LIG1 LILRB3 LIMS1 LIN37 LINS1 LIPA LIPE LLGL1 LMAN1 LMBRD1 LMCD1 LMNB2 LMO2 LNPEP LPAR2 LPIN1 LRCH4 LRIF1 LRP10 LRP12 LRP1B LRP2 LRPAP1 LRRC32 LRRC47 LRRC8E LRRFIP2 LRRK1 LSG1 LSM3 LSM4 LSM5 LSM6 LST1 LTBP2 LTBP3 LTBR LTF LUM LXN LY6G5C LYN LYVE1 M6PR MACIR MACO1 MACROD1 MACROH2A2 MAD2L1 MADCAM1 MADD MAFF MAGEF1 MAK MAK16 MALL MALT1 MAML1 MAN2B1 MAN2C1 MANBA MANF MAP2 MAP2K7 MAP3K11 MAP3K2 MAP3K4 MAP3K7CL MAP3K8 MAP4K3 MAP6D1 MAPK10 MAPK3 MAPK6 MAPK8IP2 MAPKAPK3 MAPKAPK5 MAPRE1 MAPRE3 MARK1 MAST2 MAU2 MBD1 MBNL1 MBTPS1 MCCC1 MCCC2 MCM3AP MCOLN1 MCTS1 MCUR1 MDH1 MDH2 ME2 ME3 MEA1 MED12 MED13L MEGF8 MELK MEN1 MEPCE METRN METTL22 METTL2B METTL5 MEX3C MEX3D MFAP2 MFAP4 MFF MFGE8 MGAT2 MGAT3 MGAT4B MGAT4C MICAL1 MICAL3 MICALL1 MID2 MIER2 MILR1 MINDY1 MINDY2 MINK1 MITF MKI67 MKLN1 MKNK1 MKRN2 MLEC MLLT11 MMP1 MMP14 MMP2 MMUT MOAP1 MOBP MOCS1 MORF4L2 MPP1 MPP2 MPPED1 MPPED2 MPZL2 MR1 MRFAP1L1 MRM1 MROH7 MRPL12 MRPL13 MRPL16 MRPL17 MRPL18 MRPL20 MRPL23 MRPL24 MRPL35 MRPL4 MRPL42 MRPL46 MRPL58 MRPS30 MRPS31 MRPS33 MRPS34 MRPS7 MS4A2 MSMO1 MTA1 MTCH2 MTDH MTERF4 MTFR1 MTHFD2 MTMR1 MTMR11 MTMR2 MTMR3 MTMR4 MTOR MTPAP MTSS1 MTSS2 MUC1 MVD MVP MX2 MYB MYBL2 MYBPC3 MYBPH MYC MYCBP2 MYCN MYCT1 MYH14 MYL5 MYL9 MYLIP MYO15B MYO1F MYO9A NAA15 NAA16 NAA50 NAALADL1 NAB2 NABP1 NACAD NACC2 NADK NAGPA NALF1 NAP1L2 NAV2 NCAM1 NCAPG2 NCF4 NCK2 NCOA2 NCOA3 NCOA4 NCOR2 NCS1 NDC1 NDOR1 NDRG3 NDST3 NDUFAB1 NDUFB1 NDUFC1 NECAB2 NECAP2 NECTIN3 NEK2 NEK9 NELFB NEMP1 NEU3 NEURL1 NEUROD2 NEUROD6 NFATC3 NFATC4 NFIB NFIL3 NFIX NFKB2 NFKBIB NFKBIE NFS1 NFU1 NFYB NHLH1 NHP2 NIN NIPSNAP1 NIPSNAP3B NISCH NIT2 NKTR NLRP3 NMD3 NME3 NME4 NME7 NMI NMRK1 NNAT NOC2L NOD1 NOD2 NOL3 NOS3 NOTCH1 NOTCH4 NOVA2 NPC1 NPC2 NPEPPS NPM1 NPR1 NPTN NR1H2 NR2F2 NR4A2 NRAS NRDC NRGN NRIP2 NRXN2 NSD3 NSDHL NSUN6 NUBP2 NUCB1 NUCKS1 NUDT18 NUDT2 NUDT3 NUMA1 NUP107 NUP133 NUP153 NUP155 NUP210 NUP37 NUP50 NUP54 NUP58 NUP62 NUP98 NXPE3 OAZ2 OCA2 OGFOD2 OLFML1 OLR1 OMD OPRL1 OPTN OR12D3 ORAI2 ORMDL2 OS9 OSBPL3 OSGEPL1 OSGIN1 OSGIN2 OTUD4 OVOL2 OXLD1 OXSR1 P2RX1 P2RX4 PACSIN3 PAK1 PAK4 PALM PALS1 PAM PAPOLG PAQR6 PARD6A PARL PARM1 PARP1 PARP2 PARP3 PARPBP PATZ1 PAXBP1 PBXIP1 PCBD1 PCBP2 PCCA PCDH8 PCDH9 PCDHB6 PCGF2 PCK2 PCLAF PCM1 PCMT1 PCNA PCNX2 PCYOX1L PCYT1A PDAP1 PDCD2 PDCD6 PDCD6IP PDE10A PDE1B PDE4A PDE6B PDE7B PDE8B PDE9A PDGFB PDGFC PDGFRA PDHB PDIA3 PDIA5 PDK3 PDK4 PDPR PDXDC1 PDZD2 PEBP1 PECR PEF1 PELI1 PEX1 PEX10 PEX11A PEX16 PFAS PFDN2 PFKFB2 PGAM1 PGAP1 PGBD5 PGD PGF PHB1 PHF1 PHF24 PHKG2 PHLDB1 PHYH PHYHIP PIBF1 PIDD1 PIGF PIGP PIGQ PIGR PIK3CA PIK3IP1 PIK3R3 PIP4K2B PIP4K2C PITRM1 PKNOX2 PLA2R1 PLAC8 PLAGL2 PLBD1 PLCG1 PLCL1 PLEKHA6 PLEKHB2 PLEKHG3 PLEKHG6 PLIN1 PLLP PLN PLOD1 PLP1 PLPBP PLPPR1 PLSCR3 PLXNA1 PLXNA3 PMEPA1 PNKP PNMA8A PNMT PNRC1 POLDIP2 POLE2 POLH POLM POLR2D POLR2G POLR2I POLR3C POLR3G POLRMT POMT1 POSTN POU2F1 POU3F3 POU6F1 PPA1 PPA2 PPARA PPARG PPFIA2 PPIC PPID PPIH PPIP5K1 PPM1B PPM1G PPOX PPP1CB PPP1R13B PPP1R14B PPP1R16B PPP1R17 PPP1R2 PPP1R37 PPP1R8 PPP2CA PPP2R2A PPP3CA PPP6C PPP6R2 PQBP1 PRAMEF10 PRCC PRDM2 PRDM5 PRDX1 PRDX4 PREB PREP PRKAG1 PRKAR2B PRKCH PRKCQ PRKD1 PRKD2 PRKG1 PRLR PRMT1 PRMT7 PRODH2 PROX1 PROZ PRPF31 PRPF8 PRPH2 PRPS1 PRR3 PRRX2 PRSS12 PRSS16 PRSS22 PRSS23 PRSS53 PRSS8 PRUNE1 PSKH1 PSMA3 PSMB10 PSMB3 PSMB9 PSMC6 PSMD10 PSMD11 PSMD3 PSMD8 PSME1 PSME3 PSME3IP1 PSMG1 PTCD2 PTCH2 PTER PTGER4 PTGES3 PTGS2 PTK2B PTK7 PTN PTPN2 PTPN21 PTPN4 PTPN6 PTPN7 PTPRB PTPRC PTPRE PTPRF PTTG1 PTTG1IP PUM2 PURA PUS7 PWP2 PXDN PXMP4 PYCR1 PYGB QDPR QPRT RAB11A RAB11FIP1 RAB11FIP2 RAB14 RAB21 RAB27A RAB31 RAB35 RAB36 RAB3A RAB40C RAB4A RAB4B RAB5A RAB5B RAB5IF RAB9A RABEP2 RABEPK RABGAP1L RAC2 RACGAP1 RACK1 RAD1 RAD51 RAD51AP1 RAD51D RADX RAI14 RALY RANBP10 RANBP6 RAP1A RAPGEF3 RARB RARRES1 RARS1 RASA2 RASAL2 RASGRP2 RASSF7 RBBP4 RBFOX1 RBM14 RBM15B RBM23 RBM25 RBM28 RBM34 RBM42 RBM47 RBM8A RBMS2 RBP1 RBP4 RBPMS RCAN1 RCC1 RCC1L RCHY1 RCN1 RDH11 RDH14 REEP5 RELA RELB REPIN1 RETREG2 RFC3 RFPL2 RFX3 RGS16 RGS20 RGS3 RHEB RHOB RHOBTB2 RHOBTB3 RHOF RHOG RIC8A RIF1 RIMS3 RMC1 RMND5B RNASE1 RNASE6 RNASEH2A RNASEL RNF10 RNF111 RNF122 RNF125 RNF126 RNF13 RNF14 RNF2 RNF208 RNF220 RNF24 RNF25 RNF44 RNFT2 ROBO4 ROR1 ROR2 RPA1 RPA2 RPA3 RPAP2 RPH3AL RPIA RPL12 RPL19 RPL23A RPL24 RPL26 RPL26L1 RPL27 RPL31 RPL32 RPL35A RPL36AL RPL37 RPL38 RPL39L RPL4 RPL5 RPL7 RPL7A RPLP2 RPP30 RPP38 RPP40 RPRD1A RPRM RPS13 RPS15A RPS2 RPS23 RPS24 RPS27 RPS27A RPS27L RPS3A RPS4X RPS7 RPS8 RPSA RPUSD2 RRAD RRAS RRM1 RRM2 RRN3 RRP12 RSAD2 RSU1 RTF2 RTRAF RUFY1 RUSC2 RUVBL1 RXYLT1 RYR2 S100A11 S1PR5 SAC3D1 SACM1L SACS SAFB SAMD4B SAMD9 SAP30L SATB1 SBSPON SC5D SCAF8 SCAMP2 SCAMP5 SCAPER SCCPDH SCML1 SCN1B SCN4A SCN8A SCNM1 SCNN1D SCRN3 SCYL3 SDCBP SDF4 SDHB SEC13 SEC23B SEC24A SEC61A1 SECISBP2 SECISBP2L SECTM1 SEH1L SELENOP SELENOW SELL SELP SELPLG SEMA4F SEMA5A SEPHS1 SERINC1 SERPINB4 SERPINB7 SERPINE1 SERPINH1 SESN1 SET SETDB1 SF3B3 SF3B5 SFT2D2 SFXN1 SGCB SGPL1 SGPP1 SH2D3A SH3BGR SH3GL1 SHC1 SHCBP1 SHLD2 SHOC2 SIAH1 SIGIRR SIRPA SIRT3 SIRT4 SIRT7 SKIC8 SLBP SLC13A3 SLC14A2 SLC15A3 SLC16A10 SLC16A4 SLC16A5 SLC19A2 SLC22A4 SLC24A2 SLC25A10 SLC25A13 SLC25A20 SLC25A22 SLC25A37 SLC25A38 SLC25A46 SLC25A5 SLC26A2 SLC26A4 SLC27A2 SLC27A3 SLC27A6 SLC29A3 SLC2A10 SLC2A6 SLC31A1 SLC31A2 SLC33A1 SLC34A2 SLC35A1 SLC35C1 SLC35E2B SLC35H1 SLC37A4 SLC39A1 SLC3A2 SLC44A1 SLC46A3 SLC50A1 SLC52A1 SLC61A1 SLC6A1 SLC6A11 SLC6A9 SLC7A4 SLC8A2 SLC8B1 SLC9A5 SLCO4C1 SLFN12 SLIRP SLITRK2 SMAD2 SMARCD2 SMARCD3 SMC2 SMC4 SMCO4 SMG7 SMG9 SMO SMPDL3B SMURF1 SMURF2 SNAI2 SNAP91 SNAPC1 SNAPC5 SNCB SNCG SNF8 SNRK SNRNP27 SNRNP40 SNRPA1 SNRPB2 SNRPC SNRPD1 SNRPF SNRPG SNRPN SNW1 SNX11 SNX13 SNX17 SNX2 SNX27 SNX3 SOCS1 SOCS2 SON SORCS3 SORD SOS1 SOX17 SOX18 SOX21 SOX4 SOX5 SP4 SPAG1 SPAG5 SPAG9 SPAST SPATA20 SPATA7 SPATS2 SPDL1 SPEG SPRED2 SPSB1 SPTLC1 SPTLC2 SQOR SQSTM1 SRC SRM SRP54 SRPK1 SRPRB SRRM1 SRRT SRSF1 SRSF10 SRSF3 SRSF5 SRSF7 SSB SSBP2 SSNA1 SSR1 SSR3 SSR4 SSRP1 ST6GAL1 ST6GALNAC2 ST7 ST8SIA5 STAB1 STAG2 STAMBP STAP2 STARD8 STAT2 STAT5A STIL STIM1 STIMATE STK10 STK17B STK26 STK38L STK39 STK4 STN1 STOM STRN4 STX12 STX4 STXBP5L STYK1 SUGP1 SULF1 SULT1A1 SUN1 SUPT3H SYNCRIP SYNDIG1 SYNE2 SYNGR3 SYNPO SYPL1 SYT13 SYT5 SZT2 TAB2 TACC3 TACO1 TACSTD2 TAF1A TAF1C TAF2 TAF4B TAF6 TAF9 TANC2 TAOK2 TARS1 TASOR2 TATDN2 TBC1D1 TBC1D15 TBC1D31 TBC1D4 TBC1D5 TBC1D8B TBP TBR1 TBX19 TBX21 TBX5 TBXA2R TBXAS1 TCAF1 TCEA2 TCERG1 TCF7L1 TCFL5 TCIM TCN1 TDP1 TDP2 TEAD3 TECPR2 TECR TEF TEFM TENT4A TEP1 TERF2IP TES TESC TESK1 TF TFAP2C TFB2M TFDP1 TFE3 TFG TFR2 TGFB3 TGFBR2 THAP7 THSD7A TIAL1 TIAM1 TICAM1 TIMM13 TIMM17A TIMM17B TIMM22 TIMM8A TIPRL TJAP1 TJP3 TK1 TK2 TLE2 TLE3 TLK1 TLN2 TLR8 TM4SF5 TM7SF2 TM9SF3 TMC5 TMCC2 TMED10 TMED2 TMED3 TMEM109 TMEM121 TMEM127 TMEM140 TMEM151B TMEM158 TMEM168 TMEM204 TMEM260 TMEM39B TMEM50A TMEM50B TMEM51 TMEM53 TMEM63A TMEM74B TMEM87A TMEM94 TMOD2 TMPO TMPRSS3 TMX1 TNC TNFAIP1 TNFAIP3 TNFRSF11A TNFRSF14 TNFRSF25 TNFRSF9 TNIP1 TNN TNNI3 TNS4 TOLLIP TOM1L2 TOMM20 TOMM22 TOMM34 TOMM70 TOP2A TOP2B TOR1AIP1 TOR1B TOR3A TP73 TPM2 TPSAB1 TPX2 TRA2A TRAK2 TRAM2 TRANK1 TRAPPC11 TRAPPC3 TREM2 TREX2 TRHDE TRIAP1 TRIB3 TRIM13 TRIM22 TRIM23 TRIM26 TRIM27 TRIM28 TRIM3 TRIM37 TRIM5 TRIM62 TRIM68 TRIO TRIP10 TRIP11 TRIP12 TRIP13 TRMU TRPM1 TRPS1 TSC1 TSC22D3 TSEN2 TSKS TSKU TSLIG2 TSNAXIP1 TSPAN12 TSPAN14 TSPAN2 TSPAN3 TSPAN4 TSPAN6 TSPAN8 TSPYL1 TSPYL2 TSPYL4 TSR1 TTC17 TTC23 TTC28 TTF1 TTLL3 TTYH1 TUBA8 TUBB TUBG2 TUBGCP4 TUG1 TUSC3 TUT7 TXK TXLNA TXN TXNDC15 TXNL4A TXNRD1 TXNRD2 U2AF1 U2SURP UBA1 UBA3 UBA5 UBAC1 UBAP2 UBE2C UBE2G2 UBE2H UBE2L3 UBE2L6 UBE2Q1 UBE2S UBE2W UBE4A UBL3 UBP1 UBQLN2 UBR2 UBR5 UBR7 UBXN4 UBXN6 UCHL1 UCP3 UEVLD UFD1 UFM1 UNC13A UNC13B UNC50 UNC5B UNKL UPF1 UPP1 UQCC1 UQCRH UQCRQ USB1 USP1 USP10 USP22 USP27X USP33 USP46 USP6NL USP7 UTP14A UTP25 UTP3 UTP6 UVRAG VAMP8 VAPA VAPB VAV3 VBP1 VCL VCP VCPIP1 VDAC2 VDAC3 VEGFA VEGFB VEGFD VGLL4 VIPAS39 VPS11 VPS13B VPS28 VPS41 VPS4B VPS52 VPS72 VRK1 VRK3 WAC WARS1 WASHC3 WBP2 WBP4 WDR12 WDR13 WDR19 WDR26 WDR41 WDR45 WDR62 WDR7 WDR82 WDTC1 WFDC2 WFS1 WIF1 WIPI1 WIPI2 WLS WNT11 WNT6 WSCD1 WWC1 WWOX WWP2 XAF1 XBP1 XPO1 XPO6 XPO7 XPOT XYLT2 YEATS4 YJU2B YLPM1 YPEL5 YRDC YTHDF2 YWHAB ZAP70 ZBBX ZBED5 ZBTB17 ZBTB18 ZBTB3 ZBTB44 ZC2HC1C ZFP2 ZFP36 ZFP64 ZFR2 ZFYVE26 ZIC1 ZKSCAN1 ZKSCAN4 ZKSCAN8 ZMAT3 ZMIZ1 ZMIZ2 ZMYM2 ZMYM5 ZMYND11 ZNF106 ZNF12 ZNF132 ZNF133 ZNF134 ZNF135 ZNF142 ZNF143 ZNF154 ZNF180 ZNF195 ZNF202 ZNF211 ZNF219 ZNF225 ZNF227 ZNF235 ZNF236 ZNF239 ZNF250 ZNF263 ZNF280D ZNF318 ZNF329 ZNF334 ZNF343 ZNF350 ZNF394 ZNF440 ZNF442 ZNF444 ZNF446 ZNF536 ZNF589 ZNF606 ZNF609 ZNF629 ZNF668 ZNF669 ZNF675 ZNF688 ZNF692 ZNF696 ZNF7 ZNF706 ZNF74 ZNF768 ZNF770 ZNF821 ZNF839 ZNHIT3 ZNRD2 ZSWIM1 ZXDC
